Paper: PMC12194503
Source: Rummagene, which extracts columns of genes from supplementary tables. Genes are given as human symbols even where the study used another organism, and not in the table's order.

Column: jfb-16-00218.nxml-Table_A1-Gene
Genes (6): ALPL, BGLAP, COL1A1, GAPDH, SPP1, TBP
